Source: Rummagene, which extracts columns of genes from supplementary tables. Genes are given as human symbols even where the study used another organism, and not in the table's order.

Genes (576): ANXA9, LRIF1, PLAU, SELL, CTH, VNN2, SPIRE1, POGLUT2, RAPGEF2, CXCL14, MPHOSPH6, RND3, TMEM156, CD58, TIMP3, MPP7, GPATCH11, KIR2DS2, PPP1R2C, P4HA1, GOT1, FAM169A, IL18RAP, LATS2, INPP5A, WHAMM, FAM117B, CCR7, ABTB2, KIR2DL2, CYTH4, LRRC37B, DRAXIN, CD151, ANTXR2, GPD2, HSPA2, ACVR2A, ARFIP1, FKBP4, RAB27B, DUSP5, SLC44A2, SPARCL1, CPSF2, APOBEC3C, IRF2, ADAM9, ST8SIA4, FAM76B, P2RY8, RBM38, PLXDC2, GJA1, CHRDL1, CHMP7, COTL1, SCRN1, PIP5K1A, MADD, FNDC3B, CFL2, ARL4C, ATP9A, PARM1, C14orf119, EYA3, SLC2A3, SOX4, CCL3, GAB1, P2RY14, PDGFD, AKAP5, MBOAT1, SWAP70, CLEC2D, LYZ, OAS2, RASD1, KDM3A, ID3, ZNF831, FXYD7, PLEK, HSPE1, ABHD15, DPYD, ZDHHC7, SLC27A2, LRRC1, DOCK9, IGFBP5, SLC9A7, ILDR2, LDLR, TMEM63A, WDR76, ITGAE, RIGI, ITGA4, TXN, DCN, LGALS1, TTC1, TUBB4B, LSR, HPGD, ACY3, HSP90AA1, CRK, IGFBP1, TARS3, SYNE2, NDUFAF5, PAEP, CCR1, KCNA3, ARRB1, DAPK2, LAMP2, PECAM1, TRIB1, TBCD, BLZF1, FNBP1L, FERMT2, C3AR1, IFNG, LMNB1, SERTAD2, TGFBR3, SH2D1A, RSBN1L, GPR180, TMEM71, ETS2, KPNA2, PRKCB, TGM2, TNIK, FURIN, KIT, CD226, S1PR1, STK26, ZMAT1, BCO2, OTULINL, JAKMIP2, GPX3, CYBA, ATP8A1, ENC1, MCUB, NEU1, TMEM106C, CKLF, MBD5, TBX21, GBP1, OGN, GNS, PGD, CD3D, SLC12A8, SYTL2, CD68, MICAL2, SELE, TRIP11, IGF1R, WEE1, SMAD3, GPR34, ATP1B3, DPF3, CDKN2B, CYRIA, RNF157, IFI16, PLCB1, PREPL, OGFRL1, PIK3C2B, PHACTR2, ADGRL1, NUAK2, LUM, FASLG, IL1R1, DHCR7, TMEM200A, ZCCHC2, ARHGAP15, GNPTAB, PCNX4, HSPA1A, KLF2, MFAP4, PLXND1, COPB2, UBASH3A, ANO9, DCAF7, FAS, CTSC, RORB, MYL9, DKK1, FCER1G, RDH11, MYO1E, KLRF1, CLNK, PDIA4, PTPN14, PEA15, ENO1, RASA3, ARG2, CXCL8, TESC, ARHGAP12, CDC25B, SERPINF1, GZMA, AKT3, MTHFD2, SBK1, PKM, PLCG1, STX11, LAMC1, CCIN, SYK, HSPB1, MMP2, KLF3, IRAK3, OASL, REEP3, TNFRSF10A, PELI1, MCCC2, TAMALIN, AHCYL1, CXorf65, FGFBP2, NDFIP2, CD38, PNP, LGMN, CTNNAL1, BAG3, SDC4, NFIX, BCL6, TOB1, SLC25A24, SLC25A44, NETO2, MYO1D, CP, SAMD9L, GCNT1, MYO6, BCL9L, CD69, ZMAT4, PLEKHO2, SLC33A1, KBTBD8, LSM14B, CTR9, CRISPLD2, DAD1, CD48, SORT1, KIR3DS1, ADAMTS1, FHIP2A, CXCR4, DNAJB1, SIK2, STIP1, RIPOR2, BIRC3, HPS3, YWHAG, KIR2DS4, CTDSP2, CHPT1, UBASH3B, THBS1, IFNGR1, IL32, DCAF12, HSPA6, APOBEC3H, EIF2S1, ADIPOR2, STX2, CD74, SPOCK2, KLF12, DLL1, GGA2, PRKAR1A, VCAN, KLHL24, KLF7, GRAP2, CASP1, DNAJA4, PTGS2, TP53INP1, ALOX5AP, IPMK, FAM107B, NEDD9, TNFRSF11A, THEMIS2, ITGA1, MED13L, PLAC8, SNX9, PRKCQ, RAB10, TBC1D4, EMP1, SIPA1L1, UGDH, ANXA2, NFE2L2, PPP1R9A, HSF2, ARHGAP18, MLKL, PIK3IP1, PPFIBP1, SLC2A14, MLC1, GZMB, BUB1, RNF122, IRS2, DCTPP1, MFGE8, LIN37, PGGHG, GIMAP8, TLE4, CUL1, BAG2, GPRIN3, EIF4A3, ATM, CHSY1, SYCP3, EDC3, TMEM131L, RBBP9, GLO1, NUDT5, HSPD1, USP46, ARL6IP5, SPIN1, DENND11, HIVEP2, SAMSN1, ITGAD, KIR2DS1, CDHR1, PXYLP1, PLPP1, STX3, PRDM1, AARS1, SLAMF6, CABLES1, E2F7, GLA, CEP78, OSBPL7, CPXM1, CSF2, STK38, SCML1, HIPK2, CORO1C, GADD45A, GPR171, SLPI, CCL20, EFNA5, OSBPL3, CYB5B, GBP3, GOLPH3L, ATXN7L1, ADGRG3, CBX4, HERC1, PRL, MAML2, ULBP1, ZNF146, ULBP3, EEIG2, VASP, ZBTB18, NOP58, SLC25A36, ITM2A, CCL4, CLEC12A, A2M, HPSE, ZBED4, RICTOR, ADGRG5, JMY, TMEM14A, KIFBP, LPGAT1, ERMN, PRUNE1, SRD5A3, UST, TSPAN5, PIK3R6, PLAAT3, SULF2, LTA4H, TULP3, RASGRP2, MMP14, ANXA1, CCL2, TPX2, NCS1, KIF21A, GPR183, CPNE8, ERGIC2, KIR2DL1, SLC6A6, KLRF2, DYNLL1, RASSF2, STRBP, EFHC2, KSR1, IL12RB2, SKA2, CLCC1, BAZ2B, CACYBP, ZFHX3, TMEM184C, RAB11FIP2, RIMOC1, ATP6V0E1, EDEM3, CKS2, TM4SF1, TCF7, APOBEC3D, KIR3DL3, TAF5, CSTF3, ITK, CYCS, LYST, ERI1, SPP1, SELPLG, ANXA5, CTSA, FN1, GTF2A1, APLP2, OTULIN, HAPLN3, KDELR2, C19orf38, NOP10, RAP1GAP2, F2RL2, ZSWIM6, ASXL2, ATL3, IRAK2, PLPBP, C16orf54, UTRN, TRERF1, CCT3, KIR2DL4, PCYOX1, PHLDA1, JAG1, KLRC1, AFAP1L2, PTGER2, GTF2H1, AHSA1, OGFOD1, STOM, EGR2, PYHIN1, SLC7A1, GLIPR1, HLA-DMA, PREX1, STYK1, VAV3, GSAP, ETNK1, RTN3, SNX30, BMAL2, PELI2, OAZ1, SERPING1, GCLM, KRCC1, ABI3BP, AFF3, MAN2A2, IL2RA, PRRG4, ECI2, DACH1, HACD3, NID1, ADAMTS9, APOD, MSMO1, SYNE1, LPXN, TXNIP, GLUL, IL18R1, IKZF3, EPHA4, DUSP2, SMAD7, AGTRAP, LAT2, EVI2B, ACTRT3, ERRFI1, SMC4, MS4A1, SLC1A5, CSF1, C3, PSENEN, CHRNA5, SIX4, RALBP1, PDZD8, HSPH1, BIN1, TANC2, NECTIN3, WIPI1, DTHD1, SLC2A1, B4GALT5, CTNNA1, SNAI1, IL7R
Column: pone.0164353.s004.xlsx-pNKCD56Br_vs_dNK_and_idNKCD56Br-Gene_Symbol
Caption: **S2 File**  Comparison of gene expression changes between dNK and idNK cells from pNK cells.First tab—Transcripts differentially expressed with at least a 2 fold change and a FDR < 5% between dNK and CD56Bright pNK cells (first tab). Graph shows change in gene expression in CD56Bright pNK vs. dNK in blue bars, and CD56Bright pNK vs. CD56Bright idNK (shown in red bars if fold change was greater than 2 and FDR < 5%, or green bars if they did not meet these two criteria). Second Tab- Transcripts differentially expressed with at least a 2 fold change and a FDR < 5% between dNK and CD56Dim pNK cells). Graph shows change in gene expression in CD56dim pNK vs. dNK in blue bars, and CD56Dim pNK vs. CD56Dim idNK (shown in red bars if fold change was greater than 2 and FDR < 5%, or green bars if they did not meet these two criteria).(XLSX)  Click here for additional data file

Genes (696): LAMA4, GPD2, TLE5, BUB1, ING3, EIF4A3, IGFBP5, MTSS1, ZNF184, GPR34, CTDSP2, TPCN2, EPAS1, FGL2, PLCG2, CD2, PDZD4, CCL3L3, CCDC141, SAMSN1, PDZD8, ST8SIA6, KRCC1, CHRDL1, FKBP11, SH2D1A, GZMK, ABTB2, CXCR4, NSMF, FAM76B, BPGM, IFIT5, FCGR3B, OMD, APOD, GRK5, ZBTB44, ITGA1, RNF166, MBD5, MYO1G, DENND6A, SPOPL, FCMR, NPC1, MFAP4, AHSA1, FAT4, FGFBP2, TMEM181, ANXA9, GALNT10, TERF1, MYO1E, TFPI, GNA15, MDFIC, TRAF5, ANTXR2, TIAM1, UGDH, TMEM63A, ADAMTS9, TESC, CUL1, CTNNAL1, MOAP1, NLRP1, CACNA2D2, PATL2, SERPINE1, SCX, COPB2, ACBD5, SPRY1, AKR1C3, PLEKHA5, GIMAP8, TARS3, SLC7A6, DNAJB4, KIR2DL4, NCS1, PELO, THEMIS2, ITGA6, DUSP22, ARG2, MADD, MRPL10, EPS8, CCL3, ADGRG3, RORB, WEE1, HIP1, CASK, SPAG1, PRKAR2B, KSR1, RGS2, CYRIA, NOD2, FERMT2, BCL6, ARRB1, ITGAX, TAF4B, KRT72, TIAM2, RAB11FIP2, CSF1, ATP8A1, DNAJA4, FRY, DKK1, TNIK, ITGAD, IRS2, RPF1, NETO2, CLNK, CTPS1, SLC5A6, SRGAP3, ABTB3, ACY3, COTL1, ERMP1, DPP4, NECTIN3, FHIP2A, SLC16A6, THBS1, DIAPH2, TOB1, ENPP5, ADGRG1, HDDC2, STX8, LACTB, CAPG, CD69, IGFBP1, IRAK2, IQSEC1, EDEM3, TSPAN5, SLC33A1, PITPNC1, XCL1, CTR9, DAPK2, SLC4A4, BANK1, TLE4, FURIN, LYZ, GAB1, JMY, DENND5A, FUT8, FBXO32, AOAH, MAP3K5, RBBP8, HSPH1, PLCB1, ZEB1, SGK1, EFHD2, STAP1, ENPP4, ITPRIP, USF3, GNPDA2, ADAMTS1, EPB41L4A, DOCK11, RIGI, PLEKHA1, EMP1, ADGRG5, PPFIBP1, YPEL2, FKBP1A, CCNH, SERPINB9, LRP12, TNFRSF10A, ABI3BP, FBN1, PTPN12, ATP2A3, CHRNA5, FAM53B, MYC, ECI2, CBX4, HPSE, PRDM8, A2M, MMP2, RNF130, HSPA4, RHOB, DCAF12, MDM4, SLC25A44, HIVEP2, GJA1, SLC41A2, SULF2, RIPOR2, ECE1, CD244, SIGLEC7, ITM2A, HOXA5, SLC44A1, SLC1A4, TLR6, TGM2, MAP7D3, PAEP, LAIR2, MYO1F, VAV3, HLA-DPB1, CD226, ANXA2, TBX21, RASGRF2, ADRB2, GCNT1, IFIH1, TFDP2, CLEC12A, AGAP1, CKLF, GOLGA8J, CMKLR1, GPR171, SERPINF1, SPARC, STRBP, PPP1R2C, FN1, CXCR3, GOLPH3L, SLC27A2, SNX9, IGF1R, CDCP1, CWF19L1, FSTL1, DZIP3, CDKN1B, LGR6, KLRF2, PELI2, SPARCL1, SYNE1, FASLG, FCRL6, BIN2, HSPA1B, PMAIP1, SERTAD3, BCO2, LUM, TNFSF4, SIX4, TCP11L2, PTPN14, TMEM200A, CTH, STK38, LINGO2, MGAM, E2F7, H2AZ2, S1PR1, LSM14A, LRIF1, SYT11, NDFIP2, NFIL3, LRRC58, RAB5IF, P2RY14, CABLES1, DUSP4, IL12RB2, VPS26B, GMFG, SORL1, CYBA, DOCK5, NAE1, CTSA, AHR, TRIM24, PHLDA1, TRAM2, H1-4, YES1, PRKCQ, APOBEC3D, PTGER4, FNBP1L, SPON2, CD247, ICAM2, GNAQ, TKTL1, SLCO4C1, GZMM, TANC2, AMPD3, NR4A1, ETS2, C3, SERPINE2, TAGAP, OASL, NUAK2, PRKCB, MYL9, LAMC1, GOLIM4, OR56B1, RUNX3, LBH, CCDC152, LMO7, CD8A, PLXDC2, BIRC3, LY75-CD302, CHD7, CXCR1, WSB1, ZNF10, ZBTB18, RAB3GAP1, SH3KBP1, GIMAP4, MAN1A1, CD6, HSBP1L1, PREX1, FAM107B, TRERF1, RHOBTB3, CRY1, RORA, IL18RAP, ERI1, TBC1D4, SLFN13, CPXM1, PLAU, HSF2, BAG3, PTPRA, PRL, CCL2, IL18, PPP2R5C, SYNE2, TEC, TTC38, LEF1, RNF213, CD48, TSPAN3, ENO1, SPTSSB, ENPP1, HPGD, MAF, CORO1C, KLF3, HMGCS1, PRRG4, CD68, USP35, LSM14B, SDC4, PPM1L, POLB, GZMH, GBP5, ASPH, L3MBTL3, UTRN, PAWR, CKS2, SELE, TAMALIN, HSPE1, LCK, ARHGAP18, ZNF831, UBASH3B, OTULINL, CD59, AARS1, EFNA5, FKBP4, CENPF, SLPI, BCL11B, NID1, AGTPBP1, PTPN2, FAM169A, ITGAE, KLF9, SLAMF6, KIF18A, SNAI1, TLR1, TPX2, ATXN7L1, RAB10, CTRL, MYADM, SULT1B1, CRTAM, CDHR1, RAP1GAP2, TM4SF1, STIP1, RBM18, HEATR9, STARD9, TGFBR3, C1orf21, ARL4C, NCAM1, LIF, PIK3R5, SETBP1, KLF2, FUCA1, PDGFD, CD160, POGLUT2, PXYLP1, ZBTB16, MACF1, KDM7A, YBX3, RASD1, CD9, CAMK1D, H1-3, GNAL, H1-10, LONRF3, KPNA2, WDR35, PAFAH2, ZDHHC7, ANXA5, SMAD7, LDLR, BCL2L11, PTCH1, MYLIP, SMAD3, KCNA3, MGAT4A, CXCL14, SPRY2, TMEM71, UNC93B1, FEZ1, GK5, HSPA1A, CTSO, LATS2, RNF122, RASA3, BMAL1, RASSF8, TGFBR2, KIF13A, IFNGR1, DYNLL1, TRIB1, CP, EPB41, P2RX7, SART3, KIFBP, GRAMD1B, NFKBID, RBM38, BMAL2, COL6A3, AKT3, TMEM131L, DGKK, CD27, PDE3B, CLEC12B, PIK3IP1, SLAMF7, GADD45A, CX3CR1, RCAN3, FRMD6, EFHC2, ITGB2, SLC1A5, IL32, CD200R1, FGD4, BCL9L, ENPP2, NOP58, MMP14, PIK3R6, IL1R1, DPF3, PTGIS, EXOC8, SFMBT2, XCL2, TXN, MAN2A2, SPIRE1, OGN, VIM, HSPD1, GPR141, PARM1, RND3, RASGRP2, ABHD17A, FCGR2C, GTF2H1, ULBP3, SLC15A4, ATG14, KLRC1, DRAXIN, CD300A, GMEB1, MEF2A, CRISPLD2, VNN2, PGAP1, UBASH3A, ITGB5, ETNK1, PLK2, ID3, PLXND1, C12orf75, ADCY3, FCER1G, KLRC2, CEP78, LPGAT1, TENT4B, CD3G, KRT73, KLRG1, RAPGEF2, PYHIN1, TNFSF10, GPX3, EIF1AX, HSPA1L, CSF2, TNFRSF18, IPMK, LGMN, CLEC2D, CXCL8, PLXDC1, ENC1, RAB31, BLZF1, DCAF7, LGALS1, GNG2, PTPRJ, ANKRD49, NCKAP1, PRSS23, FCRL3, SEMA4D, ITGA4, STYK1, SLC12A8, PLAC8, ATM, CD82, FCGR3A, NUDT11, GYPC, PTGS2, FLNB, TXNIP, ZC3H6, BNC2, CLIC3, CXCR2, AFAP1L2, SQLE, P2RY8, PATJ, TRIB2, NME8, KLHL6, FAR2, ZEB2, SCYL3, SWAP70, TNFSF14, ARSG, SYTL2, HSPA6, SSH2, IL2RA, ATP8B4, MLC1, YWHAG, TTC32, KLHL23, SPOCK2, S1PR5, NFATC2, SLC7A1, NIN, B4GALT5, PLP2, GSAP, MCUB, KLRF1, LYN, PNP, ATP9A, SMS, GAB3, CCL20, PLPP1, NFE2L3, ZNF318, SPP1, SLC44A2, SBDS, HSPA2, SERTAD2, SERPING1, DAPP1, SORT1, DCN, PRKCA, ICAM1, ZFHX3, CXorf65, TIMP3, SBK1, PI4K2A, KLF12, MAML3, KIT, KDM3A, ITGAL, VCAN, PHACTR2, DDIT3, HSPB1, MBNL3, PLEKHG3, CACYBP, ZSWIM6, CCR1, ATP1B3, DHCR24, TNFRSF1B, ULBP1, CLIC4, MPZL3, AK5, DSTN, IL18R1, TTN, ABHD15
Column: pone.0164353.s004.xlsx-pNKCD56Dimvs_dNK_and_idNK_CD56D-Gene_Symbol

Paper: PMC5063315
